Paper: PMC12386744
Source: Rummagene, which extracts columns of genes from supplementary tables. Genes are given as human symbols even where the study used another organism, and not in the table's order.

Column: ijms-26-07964.nxml-Table_1-Syndrome_id
Genes (11): PACS1 PACS2 ACTB PIGV CREBBP KMT2D NF1 WDR37 CMAS PUF60 PTPN11

Column: ijms-26-07964.nxml-Table_1-Gene
Genes (14): PIGV PUF60 ANKRD11 PACS1 CREBBP NIPBL PTPN11 ACTB NF1 UBE3A WDR37 PACS2 ARID1B KMT2D
